Paper: PMC5792005
Source: Rummagene, which extracts columns of genes from supplementary tables. Genes are given as human symbols even where the study used another organism, and not in the table's order.

Column: pone.0192105.s008.xlsx-S8_Table-Unnamed_3
Caption: Fig 3, **S8 Table**  Long-range interaction analysis of T2D super enhancer SNPs.(XLSX)  Click here for additional data file
Genes (14): HNF1B PPARG THADA ANK1 HMGA2 FCHSD2 ZMIZ1 HMG20A KCNJ11 ADCY5 WFS1 ARAP1 PBX4 TCF7L2

Column: pone.0192105.s003.xlsx-S3_Table-Unnamed_1
Caption: **S3 Table**  The potential functional T2D super enhancer SNPs.(XLSX)  Click here for additional data file
Genes (22): PPARG WFS1 ANK1 FCHSD2 STARD10 KCNJ11 HMG20A ZMIZ1 CTRB1 COBLL1 HNF1B HMGA2 ADCY5 PBX4 GATAD2A BCAR1 ABCC8 ARAP1 PROX1 TCF7L2 ZFP36L2 THADA
